Paper: PMC11875375
Source: Rummagene, which extracts columns of genes from supplementary tables. Genes are given as human symbols even where the study used another organism, and not in the table's order.

Column: pone.0319084.s010.xlsx-Sheet1-Gene_name
Genes (801): AAMDC, AASS, ABCF2, ABHD14A-ACY1, ABHD14B, ACADSB, ACAT2, ACOT13, ACOX1, ACP2, ACTA2, ADI1, ADSS2, AGL, AGPS, AK3, AKAP12, AKT3, ALDH1A1, ALDH1A3, ALDH4A1, ALDH6A1, ALDH7A1, ALDOC, ALG3, ALYREF, ANP32A, ANP32B, ANTXR1, ANXA1, ANXA3, ANXA4, APOB, APP, ARFGAP3, ARHGEF1, ARL2BP, ARL6IP5, ARL8A, ARL8B, ARMC10, ARMC9, ARMCX1, ARMCX3, ARPC1A, ARSB, ASAH1, ASAP1, ASMTL, ASNS, ATL2, ATP2A2, ATP2C1, ATP5MF-PTCD1, ATP6V0A1, ATP6V0C, ATP6V0D1, ATP6V0D2, ATP6V1A, ATP6V1B2, ATP6V1C1, ATP6V1D, ATP6V1E1, ATP6V1G1, ATP6V1H, ATXN1, B4GALT5, BAIAP2, BASP1, BCAR1, BCCIP, BCKDHB, BCL2L13, BCLAF1, BGN, BID, BKGD, BLVRB, BPGM, BPNT2, BST1, BTF3, BTF3L4, BYSL, BZW2, C1orf198, CALD1, CALU, CAMK2D, CAPRIN1, CARS2, CAT, CAV2, CBL, CBX3, CCDC47, CCDC90B, CCND1, CCNY, CD151, CD276, CD2AP, CD47, CD63, CD82, CD99, CDC23, CDC42EP1, CDK4, CDKN2A, CEMIP2, CEP112, CEP170, CHPF, CIAO2B, CISD1, CISD2, CLIC3, CMBL, CNBP, CNN2, CNN3, COG1, COG2, COG6, COG7, COL12A1, COL18A1, COL1A2, COL4A1, COL6A1, COL6A2, COL6A3, COL8A1, COLGALT1, COPZ1, CORO2B, CORO7, COX20, COX6A1, CPA4, CPSF6, CRELD2, CSDE1, CSRP1, CSRP2, CSTB, CSTF2, CTNNBL1, CTSA, CTSC, CTSD, CTTNBP2NL, CUL4B, CYB5R1, CYB5R3, CYBRD1, DAZAP1, DBN1, DBT, DCAKD, DDR2, DDX21, DDX23, DDX39A, DDX3X, DDX42, DDX5, DDX54, DDX6, DECR1, DEGS1, DEK, DGKA, DHCR24, DHCR7, DHX30, DIS3, DNAJB1, DNAJB11, DNAJB6, DNAJC1, DNAJC5, DNAJC7, DNASE1L1, DNASE2, DNMBP, DPP4, DPY19L1, DRG1, DSP, DST, ECHS1, ECI1, EDC4, EDF1, EDIL3, EEF1B2, EEF1D, EEF2, EGFR, EHD1, EIF1AX, EIF2A, EIF2S1, EIF3A, EIF3B, EIF3C, EIF3D, EIF3E, EIF3F, EIF3G, EIF3H, EIF3K, EIF3L, EIF3M, EIF4A1, EIF4E, EIF4G1, EMC3, ENDOD1, ENG, EPG5, EPHX1, ERAP1, ERG28, ETF1, EXOSC2, F3, FAHD2A, FAP, FBXO2, FDFT1, FDPS, FGF2, FHIP2A, FHL1, FKBP11, FKBP14, FKBP7, FN1, FNDC3A, FNDC3B, FTH1, FTL, FUBP1, FUCA1, G3BP1, GALNS, GBA1, GBP1, GFM2, GFPT2, GK, GLB1, GLIPR2, GLMP, GLRX, GLS, GLT8D1, GM2A, GMPR2, GNAI3, GNAQ, GNAS, GNPDA1, GNS, GOLGA2, GOLGA3, GOLGA4, GOLIM4, GPNMB, GPX1, GPX7, GRN, GSN, GSPT1, GSR, GTPBP4, GUK1, H1-2, H1-5, H4C1, H6PD, HADH, HADHB, HDHD2, HDLBP, HEATR1, HERC4, HIBADH, HINT2, HMGA1, HMGB1, HMGB2, HMGCL, HMGCS1, HMOX1, HNRNPA1, HNRNPAB, HNRNPC, HNRNPD, HNRNPDL, HNRNPH1, HNRNPH3, HOOK3, HPCAL1, HSD17B10, HSD17B12, HSPA1B, HSPA5, HSPA8, HSPB1, HSPB6, HSPD1, HSPE1, HSPE1-MOB4, HSPH1, HYI, HYPK, IARS2, IDH1, IDH2, IDI1, IFITM3, IGFBP7, IKBIP, IKBKG, ILK, IMPDH2, ISOC2, ISYNA1, ITGA1, ITGA11, ITGA2, ITGA3, ITGA4, ITGA5, ITM2B, ITPA, ITPR2, ITPR3, IVD, JMJD6, KIFBP, KLC2, KPNA2, LACTB, LACTB2, LAMC1, LAMP1, LAMP2, LAMTOR1, LAMTOR2, LAMTOR3, LANCL1, LARP4B, LASP1, LHPP, LIMK2, LIMS1, LIMS4, LMCD1, LMO7, LMOD1, LNPEP, LONP1, LOXL2, LRP1, LRP10, LRRC59, LRRFIP1, LRRFIP2, LSM12, LSM14A, LSS, LXN, LZTFL1, MAIP1, MAN2B1, MAN2B2, MANF, MAP2K1, MAP2K3, MAP4K4, MAP7D1, MAT2A, MATR3, MB21D2, MCFD2, MCRIP1, MCU, ME1, MECP2, MEST, MFGE8, MFSD1, MGLL, MGST1, MGST3, MIA3, MIMS2, MME, MMP14, MMUT, MOGS, MON2, MPC2, MPV17, MROH1, MRPL30, MRPL58, MRPS34, MSMO1, MT-CYB, MTAP, MTCH1, MTCH2, MTHFD2, MTMR6, MTREX, MXRA7, MXRA8, MYBBP1A, MYG1, MYH10, MYH9, MYL1, MYO1B, MYO1E, NAA25, NACA, NADK2, NAMPT, NAP1L1, NASP, NCBP1, NCEH1, NCLN, NCSTN, NDUFA7, NEK7, NEMF, NFKB2, NHERF1, NHERF2, NHLRC2, NIBAN1, NIPSNAP1, NIPSNAP3A, NMD3, NNMT, NOB1, NOL11, NOTCH2, NPC1, NQO1, NRP2, NT5C2, NUCKS1, NUCLEOLIN, NUDCD1, NUDT16, NUDT4, NUFIP2, NUP54, NUTF2, OCIAD2, OR2M4, OSBPL1A, OSBPL3, OSTC, P3H3, P3H4, P4HA1, PA2G4, PABPC1, PABPC4, PABPN1, PACSIN2, PARVA, PAWR, PBXIP1, PC, PCBD1, PCM1, PCNA, PCYOX1, PCYT2, PDCD5, PDCL3, PDIA3, PDIA4, PDIA5, PDIA6, PDLIM2, PDXDC1, PDXK, PEA15, PEBP1, PEDS1, PEF1, PEX11B, PFKP, PGM2L1, PHPT1, PI4K2A, PIN4, PIP4K2C, PIR, PITHD1, PLA2G15, PLAT, PLAUR, PLBD2, PLD3, PLOD1, PLOD3, PLPP1, PLSCR3, PLXDC2, PLXNB2, PNP, POGLUT2, POSTN, PPFIBP1, PPIB, PPM1G, PPP1R12C, PPP2R5E, PREPL, PRKAB2, PRKAG1, PRKCI, PRPF4, PRRC1, PRRC2C, PSAP, PSAT1, PSME3, PSME4, PSPC1, PTCD3, PTGR1, PTK7, PTP4A1, PTTG1IP, PUF60, PVR, PYGB, PYGL, QPRT, RAB22A, RAB3B, RAB9A, RABGEF1, RACK1, RAP2B, RAPH1, RARS2, RBBP9, RBM12, RBM39, RBMS1, RBP1, RBX1, RCN1, RCN3, RDH10, RECQL, RIN1, RLIG1, RMDN3, RPL10A, RPL11, RPL12, RPL13, RPL13A, RPL17-C18orf32, RPL18, RPL18A, RPL19, RPL22, RPL23, RPL23A, RPL24, RPL27, RPL27A, RPL3, RPL30, RPL31, RPL34, RPL35, RPL35A, RPL36, RPL36A-HNRNPH2, RPL37A, RPL4, RPL5, RPL6, RPL7, RPLP0, RPLP1, RPLP2, RPS10, RPS11, RPS12, RPS13, RPS14, RPS15A, RPS18, RPS19, RPS2, RPS20, RPS21, RPS23, RPS25, RPS27, RPS27A, RPS28, RPS3, RPS3A, RPS4X, RPS5, RPS6, RPS7, RPS8, RPS9, RPSA, RRAGA, RRAGC, RRBP1, RTN1, RTN4, S100A11, SAE1, SAMHD1, SCARB2, SCCPDH, SDCBP, SDHB, SEC61A1, SEC63, SEPTIN10, SERBP1, SERINC1, SERPINB1, SERPINB6, SERPINB9, SERPINE1, SERPINE2, SF3A3, SH3KBP1, SIGMAR1, SLC12A9, SLC16A1, SLC25A1, SLC25A20, SLC25A4, SLC2A3, SLC35F6, SLC38A1, SLC38A2, SLC44A2, SLC4A7, SLC7A1, SLMAP, SMAP2, SMARCC2, SMPD1, SMTN, SMU1, SNAP23, SNCA, SNRNP70, SNRPD3, SNRPF, SNRPG, SNX17, SOAT1, SOD1, SPATS2L, SPG21, SPNS1, SPON2, SPPL2B, SPR, SPTLC2, SQSTM1, SRP54, SRPRB, SRRM1, SRRM2, SRRT, SRSF1, SRSF11, SRSF2, SRSF4, SRSF5, SRSF6, SSR1, SSR3, SSR4, STAT1, STAT2, STAU1, STOM, STT3A, SUB1, SUMO1, SUN2, SYAP1, SYDE1, SYNCRIP, SYNPO, TAGLN2, TAP1, TAPBP, TBC1D2, TBL1XR1, TCAF1, TCP11L1, TGFB1I1, TGFBI, THUMPD1, TIMM8A, TIMP1, TIMP3, TMA7, TMBIM1, TMED5, TMEM106B, TMEM126A, TMEM165, TMEM192, TMEM214, TMEM43, TMEM87B, TMSB4X, TMTC3, TMX1, TMX3, TNFAIP2, TNFRSF10B, TNFSF4, TNS1, TOM1L2, TOP1, TP53BP1, TPD52L1, TPI1, TPM3, TPP1, TPRG1L, TRAM2, TRIM22, TRIM25, TRIO, TRIP11, TRIP6, TRMT1, TSPAN6, TSR1, TSSC4, TTYH3, TUBA1C, TUBA4A, TUBAL3, TWSG1, TXN, TXNDC5, TXNIP, TXNRD1, UACA, UAP1, UAP1L1, UBA2, UBE2L6, UBE2O, USP10, USP7, UTP14A, VAC14, VAMP7, VAT1, VAT1L, VPS18, VPS26B, VPS35L, VPS41, WASHC2A, WBP2, WDR36, WDR82, WLS, YBX1, YBX3, YTHDF3, YWHAG, ZC3HAV1, ZNF326

Column: pone.0319084.s010.xlsx-Sheet1-Cluster
Genes (9): C12orf57, C2, C3, C4A, C5, C6, C7, C9, SUPT20H

Column: pone.0319084.s011.xlsx-17_critical_proteins-Gene
Genes (17): ANP32A, ATXN1, CDK4, DNAJB6, EIF3F, GSPT1, HSPB1, MAPK1, MAPK3, PHPT1, SNCA, SQSTM1, SUMO1, TBL1XR1, TPM3, TRIP6, USP7
